Gene lists read by software from the paper's tables and supplementary files (Rummagene). Names were converted to human gene symbols, whatever the organism studied; row order is not kept.

Genes (9): ATF4 CEBPB GAPDH IKBKG JUND MAPK13 NGFR PTPRC TNC
Column: animals-16-00104.nxml-Table_2-Gene_Name

Paper: PMC12784882
